Source: Rummagene, which extracts columns of genes from supplementary tables. Genes are given as human symbols even where the study used another organism, and not in the table's order.

Genes (13): ANXA1, CDK6, CKS2, CSE1L, DSG2, ERO1A, KLK6, MET, MSMO1, PTPN12, SLC6A14, SLCO1B3, TMPRSS4
Column: 1475-925X-13-S2-S5.nxml--Subtype2
Caption: importantly, we identified differentially expressed genes between subtypes using significant analysis of microarray (SAM) [1**4**]  Significant genes for each subtype, 10 bold genes were also identified by Collisson [2]CTRB2PLA2G1BGP2ALDOBCTRB1CELA3BCLPSCTRCPRSS2REG3AANPEPTRY6REG1APNLIPRP2SYCNERP27CTRLPNLIPRP1GATMREG3G

Genes (19): ALDOB, ANPEP, CELA3B, CLPS, CTRB1, CTRB2, CTRC, CTRL, ERP27, GATM, GP2, PLA2G1B, PNLIPRP1, PNLIPRP2, PRSS2, REG1A, REG3A, REG3G, SYCN
Column: 1475-925X-13-S2-S5.nxml--Subtype3

Paper: PMC4304250
